Gene lists read by software from the paper's tables and supplementary files (Rummagene). Names were converted to human gene symbols, whatever the organism studied; row order is not kept.

Genes (88): OXSR1, HAMP, NCF2, ALB, ACSF2, ALOX12, TXNIP, ASNS, ELAVL1, NGB, SLC2A6, IL6, SLC7A5, ZFP69B, DRD4, SLC2A1, ANGPTL7, HIC1, JDP2, SLC2A3, STMN1, PCK2, DUSP1, TFAP2C, AURKA, UBC, TF, EIF2AK4, YWHAE, PRDX1, PLIN4, TFRC, NNMT, MT3, XBP1, SRXN1, HMGB1, RPL8, DDIT4, ATP6V1G2, PTGS2, SP1, MAP3K5, VLDLR, ZNF419, NOS2, DRD5, RIPK1, EIF2S1, ATF3, RGS4, ARRDC3, HERPUD1, CAPG, GPT2, SETD1B, VEGFA, RELA, TUBE1, SLC1A4, RRM2, HSD17B11, PSAT1, TXNRD1, CEBPG, CXCL2, TRIB3, MAFG, ALOX5, STEAP3, FTL, HNF4A, DDIT3, IL33, GABPB1, GDF15, BNIP3, LURAP1L, GPX2, AGPAT3, ALOX15, CHAC1, SLC2A12, IREB2, MAPK14, SLC2A8, TSC22D3, KLHL24
Column: ijbsv17p3476s2.xls-S2-Table_S2_Ferroptosis_regulators
Caption: Supplementary tables  Click here for additional data file

Genes (58): ZFP36, AIFM2, GCH1, NF2, GCLC, JUN, MT1G, PML, AKR1C3, SLC3A2, STAT3, ACSL3, SQSTM1, NQO1, CHMP6, ISCU, MTOR, FADS2, TP53, HSF1, SLC40A1, SCD, TP63, SESN2, SLC7A11, TMBIM4, VDAC2, CDKN1A, HSPB1, HELLS, NFS1, AKR1C1, NFE2L2, CD44, CAV1, PRDX6, ENPP2, LAMP2, HMOX1, HIF1A, SRC, FTH1, BRD4, BMAL1, CISD1, CHMP5, HSPA5, RB1, ATF4, GPX4, PROM2, FANCD2, PLIN2, CA9, CISD2, MUC1, FH, CBS
Column: ijbsv17p3476s2.xls-S2-Unnamed_1
Caption: Supplementary tables  Click here for additional data file

Genes (84): TGFBR1, TNFAIP3, ATG3, PANX1, ALOX12B, SNX4, ALOXE3, BACH1, NRAS, ANO6, CDKN2A, TLR4, ACVR1B, DNAJB6, MIOX, MAPK3, ATG13, G6PD, DUOX2, PRKAA2, SOCS1, HRAS, LPCAT3, ATG16L1, GABARAPL1, EGFR, NCOA4, MAPK8, ULK1, MAPK1, IDH1, PHKG2, NOX3, MTDH, LPIN1, TFR2, MYB, GLS2, EMC2, PRKAA1, SIRT1, ATM, KRAS, MAP1LC3A, NOX5, NOX1, DPP4, ATG4D, ACSL4, CYBB, NOX4, LONP1, BID, SCP2, BECN1, WIPI1, ATG5, KEAP1, MAPK9, ACO1, ATG7, GABARAPL2, SLC1A5, PGD, DUOX1, GOT1, BAP1, ALOX15B, FBXW7, PIK3CA, CDO1, EPAS1, PEBP1, WIPI2, SAT1, ULK2, HILPDA, IFNG, EGLN2, FLT3, YY1AP1, ABCC1, SLC38A1, CS
Column: ijbsv17p3476s2.xls-S2-Unnamed_2
Caption: Supplementary tables  Click here for additional data file

Genes (283): ACTN2, ALDH3A1, C1orf116, MB, PLBD1, ALDH3B2, S100A14, MPZL2, RPTN, TTC9, KLF5, CLDN17, SLPI, RAPGEFL1, TNNC1, KRT6B, NSG1, SPRR1B, OVOL1, CKM, MYL1, SCNN1A, LYPD5, KRT75, SFRP4, KLK13, DSG3, SFRP2, TPM2, TCAP, TNNI1, MMP7, ALOX12B, MAPK13, TMEM45B, CYP4F22, DES, PLA2G3, GDPD3, ANXA9, PNLIPRP3, MYH2, SULT2B1, POSTN, SERPINB13, CRABP2, CYSRT1, LYNX1, SCEL, BNIPL, ASPRV1, SPRR2B, CEACAM7, TM7SF2, IL22RA1, ZNF185, DUOXA1, ELOVL7, KRT4, STEAP4, RNF39, WFDC12, EPS8L1, KLK10, ABLIM1, FLG2, GPR15LG, DSG1, AIF1L, DEFB1, LCE2B, TMPRSS4, GDPD2, GLTP, EVPL, SACK1C, CWH43, MYH1, KLK8, PGLYRP3, MYL11, MALL, GPC4, COL11A1, LY6G6C, CARD18, GBP6, LCE3D, SPOCK1, DUOX1, TMPRSS11D, CSRP3, DLX3, DSC1, ACTA1, TIMP1, VSIG10L, KRT1, ADH7, PKP1, POF1B, MYL2, SPRR3, KLK11, SPRR4, DAPL1, PLA2G4A, SULF1, CNFN, TPRG1, LTB4R, LGALS1, CDA, TAGLN, CALML5, RHCG, PGLYRP4, SDR9C7, S100A8, CTHRC1, CYP2C18, SERPINB5, NELL2, RAET1E, FUT2, SLC5A1, GPX2, FUT3, PPP2R2C, FOXN1, PPL, SBSN, CERS3, SPP1, CLIC3, SLC39A2, KRT10, HOPX, MYBPC1, NMU, BSPRY, KRT16, KLK6, S100A7A, EPPK1, KRT24, PAQR5, WFDC5, ALOX12, EHF, PSORS1C2, DMKN, SGPP2, SERPINB2, KRT78, CAPNS2, KRT2, LYPD3, KRT23, IVL, EREG, TGM5, LY6D, DHRS9, TGM3, NNMT, S100P, LCN2, HAL, LCE1B, SPRR1A, SCNN1B, KLF4, KRTDAP, ABCA12, THBS4, KLK12, IGFL1, P2RY1, MAL2, PRSS27, DSC2, RNASE7, SHISA2, ATP10B, SERPINB3, TMPRSS11B, S100A7, SERPINB7, SDR16C5, FAM3D, ALOXE3, DUOX2, KLHL41, CSTB, SLN, SPNS2, GRHL1, TGM1, FN1, KLK7, CD177, PDLIM3, CDSN, SLURP1, AKR1B10, COL10A1, CEACAM6, DACT1, GJB2, AQP3, SERPINB1, CALML3, RDH12, PI3, CLCA4, IL20RB, TMPRSS11E, GRHL3, CRNN, A2ML1, SPINK7, KRT80, TNNI2, C3, EMILIN1, PLA2G4F, MGP, SLC16A9, CSTA, SERPINB4, CRCT1, SLC6A14, APOE, SACK1B, SLC26A9, MXD1, ANKRD35, BPIFC, ZNF750, DSC3, IL1RN, IL36RN, RAB25, PTK6, CEACAM5, GJB6, S100A9, SMPX, MAL, ELOVL4, CLCA2, LGALSL, RAMP1, PRSS3, FLG, HSPA4L, TMEM154, MYBPC2, IL36G, YOD1, S100A12, PDZK1IP1, SPRR2G, EPHX3, TMEM40, ACTC1, KLK14, TNNC2, KRT13, ANKRD22, SPINK5, JUP, KLK5, ST6GALNAC1, CXCL17, IL36A, TMEM79, PCOLCE, MUC15, GGT6, FGFBP1, ENDOU
Column: ijbsv17p3476s2.xls-S5-Table_S5_DEGs_of_ferroptosis-clusters_in_the_TCGA_cohort
Caption: Supplementary tables  Click here for additional data file

Genes (208): DSC1, GJB2, FZD7, S100A7A, TMEM45A, NTRK2, PRAME, PGLYRP4, RNASE7, ADRB2, SDR9C7, KRT23, CXCL10, ARHGEF26, POU3F1, SRXN1, PTGS1, TMEM116, MAL, RAET1E, ANXA10, KLK10, TUBB2A, ABCA12, CARD18, GJB6, COL17A1, AKR1B1, KRT10, MRAP2, ABCC1, ZDHHC2, ZNF185, BBOX1, HEY1, SPRR2G, WFDC5, FTL, AKR1B10, TGM1, EPS8, GSR, IGFL1, CYP26A1, PGD, CLCA4, GSTM3, LYNX1, BEX2, ARL14, KLK8, HAL, DEFB1, CXCL11, PAQR5, CRABP2, SACK1A, SLC6A14, ENDOU, DSG1, TKT, SPINK5, ASPRV1, ALOXE3, MGST1, FREM2, PDZK1IP1, CYSRT1, SCN9A, EPHX1, CLDN8, SPTLC3, PIR, S100A7, KLK7, SAMD9, MMP28, IL36RN, GPX2, IVL, STEAP4, GPC3, SPINK7, MAP1B, GCLM, UGT1A6, KRT19, SERPINB7, LY6D, KRTDAP, AKR1C3, TXNRD1, WFDC12, GSTA1, FADS2, MUC15, SPRR2B, RHCG, ALDH3A1, MMP3, CRNN, PRSS27, CWH43, CYP4F3, TMEM158, KLK12, HSPA2, DLX3, GSTM1, GALNT6, LCE3D, MMP1, KRT1, SDR16C5, AQP3, EREG, DSC2, KLK14, TSPAN7, CSPG4, CCL26, KRT8, CASP14, SFRP1, PANX2, SERPINB4, ALOX12B, RDH12, UGDH, ADH7, KLK13, FLRT3, SOX2, NTS, KRTCAP3, ALDH3B2, SCEL, KRT2, NIPAL4, CABYR, COA6, CXCL9, CLU, LYPD5, BLNK, AKR1C1, CLIC3, UPK1B, BPIFC, KLK6, FLG, DMKN, KRT16, SUSD4, SLC39A2, SERPINB3, CA2, EPCAM, CYP4F11, OSGIN1, SLC7A11, GCLC, RASSF9, KRT75, SLPI, CYP2S1, CDA, TMPRSS11D, GSTM2, PNLIPRP3, CYP26B1, IL20RB, ALDH1A1, SOSTDC1, PTGR1, G6PD, KRT78, GSTM4, LCE2B, SPP1, CDSN, PRSS3, KRT80, CNFN, FABP4, RAB6B, CST6, A2ML1, WNT10A, FGFBP2, SBSN, NQO1, GPR15LG, FLG2, GLI2, SLURP1, UCHL1, KLK5, ADAM23, SULT2B1, KLK11, CALML5, S100A12, CPA4, CRCT1, APCDD1, GCNT2, CLDN17
Column: ijbsv17p3476s2.xls-S5-Unnamed_8
Caption: Supplementary tables  Click here for additional data file

Genes (274): TCAP, PLA2G4A, CD74, SOX21, KLK11, SPP1, CABYR, CXCL17, KLRG2, TMPRSS11B, GBP1, IVL, SERPINB13, TGFBI, SOST, CYP2S1, UCHL1, SFRP1, CSRP3, SFRP2, B4GALNT3, COL5A2, MT1E, TRIM63, ANKRD1, CSPG4, MUC20, PTGR1, SMPX, SERPINE1, PRKX, GBP5, GSTM3, PPL, KRTCAP3, VSIG10L, COA6, MMP1, EPSTI1, SERPINB2, CXCL10, OLFML3, THBS4, TMPRSS4, TGM3, FOXE1, LCN2, TALDO1, FN1, C6orf15, IL36A, TNNT3, INHBA, IL32, PAX9, MYH14, MYBPC1, MGST1, ME1, GCLM, DLX5, C1QA, MYOT, CKM, C1QC, ALOX12B, MYL11, DAPL1, HAS3, CEACAM6, CSTA, MRAP2, NMB, ALDH1A1, GSTM1, CXCL11, CBR1, AKR1C3, P2RY1, GSTM2, EPHX3, MAP2, LGALS1, ACTA1, ZBTB7C, CLDN8, SLC16A2, GLTP, RAPGEFL1, LRRC4, EPCAM, UPK1B, S100A12, RPTN, KLK10, CLDN7, RASSF9, ALOX12, CNTNAP2, SOSTDC1, GRHL3, TNNI2, CYP2C18, NRAP, PANX2, LTBP1, KRT4, C3, MYL1, KRT24, SERPING1, KLHL41, G6PD, NRCAM, MYH2, FETUB, CRNN, MYH7, SOX2, TMEM45B, OSGIN1, GPX2, SERPINB11, MAGEA6, EPHX1, KRTDAP, SYNPO2, MB, CXCL9, AXL, GLI2, RAMP1, GSTA1, SPINK7, NEXN, GCLC, WNT2B, NT5E, GNLY, HTRA1, CCL5, ABCA13, SLC47A2, NNMT, COL5A1, IFIT3, SLC16A14, NQO1, ALDH3A1, SPRR3, CASQ2, SPRR1A, CHODL, TKT, KRT13, PMEPA1, PSAT1, TMEM116, NHERF1, HKDC1, TMEM14A, MXRA5, STAC3, COL6A2, ACTN2, MYOZ1, MYL2, GSR, CYP4F3, ARHGEF26, BMP7, CLDN4, CYP4F11, KRT15, TMPRSS11E, SRXN1, LTBP2, XIRP1, KRT19, IL36RN, LY6G6C, AKR1C1, THBS1, MMP28, TNNC2, IL36G, ASB5, A2ML1, SPOCK1, ANXA10, ABCC1, MYH1, PIR, ZNF750, TGM1, BSPRY, B4GALT4, CALB1, FGFBP2, PI3, CPA4, AADAC, SUSD4, SLC4A11, COL17A1, ADH7, ACTC1, XIRP2, GPC3, ELF3, CYP26A1, NTRK2, HSPB7, PGD, TNNC1, SLITRK6, ODC1, ABCC5, TRIM22, MYOZ2, CD9, ADAM23, MYBPC2, MYBPH, TIMP1, SPRR1B, GBP6, KLF5, TPM2, CHGB, TSPAN7, MMP13, CEACAM5, CLMP, MYH3, TRIM16, TNNI1, C1QB, TMPRSS11D, ARTN, TXNRD1, DDIT4L, FAM3D, GSTM4, GSTA4, KANK4, CCL26, RIT1, DES, AKR1B10, VEGFC, MT2A, LRP8, SLN, EVA1A, COX6A2, SPRR2B, UGT1A6, CASP14, CCL21, FAP, IDO1, MMP3, SLC7A11, NTS, APOBEC2, GPRC5D, MMP10, KLK12, TNNT1, NAMPT, MYF6, COL16A1, NDRG4
Column: ijbsv17p3476s2.xls-S5-Unnamed_16
Caption: Supplementary tables  Click here for additional data file

Genes (244): GCLC, CDSN, DUOX1, S100A14, PPP2R2C, GSR, SCNN1A, S100A12, TUBB2A, RAMP1, NNMT, COL6A2, GSTM3, PSORS1C2, SRXN1, A2ML1, GLI2, SLC4A11, PDZK1IP1, DSC1, TMPRSS4, HAL, IL32, TSPAN7, TGM3, CSTA, ZNF750, LCE2B, TMEM79, MAPK13, EPS8, PGD, CEACAM5, ALOX12B, KLK11, HKDC1, LGALS1, S100A7A, PLA2G4A, ZNF185, TRIM16, ME1, FOXN1, CNFN, JUP, AKR1B10, CLDN17, NFE2L2, C3, GRHL1, RAPGEFL1, KLK12, DSG3, LCE3D, DLX3, ABCC1, NQO1, PGLYRP4, SLC26A9, LYPD5, LY6D, P2RY1, KLF5, IL36RN, LGALSL, NSG1, SPRR1B, DSC2, CLDN8, AKR1C1, SACK1C, WNT2B, ADAM23, FZD7, KRT78, SERPINB5, G6PD, TMEM116, LRRC4, ODC1, GPRC5D, MRAP2, LYNX1, CYP2C18, CYP26A1, IL36G, GSTM2, MMP28, TMEM40, FTL, ALOXE3, CYP4F3, IVL, KRT16, PANX2, GSTA4, UGDH, PRKX, BNIPL, CERS3, CHODL, TMEM45B, ALDH1A1, SPRR2B, PI3, GPX2, EVPL, TPM1, EPCAM, SLC16A14, TXNRD1, CRCT1, RNASE7, OSGIN1, KLRG2, IL1RN, KLK14, NHERF1, ANXA9, CARD18, KRT80, ATP10B, CYP4F22, SFRP2, FOXE1, AKR1C3, FREM2, LTB4R, SPRR1A, PPL, FUT2, WFDC5, CDA, LTBP2, FLG, BPIFC, ABLIM1, CTHRC1, FGFBP1, LCE1B, CLIC3, GLTP, AIF1L, FAP, PTGS1, LRP8, PRSS27, MXD1, KLK13, PGLYRP3, GDPD3, GPR15LG, SPRR4, MGP, CBR1, SBSN, CYP2S1, GCLM, SLC7A11, GALNT6, UGT1A6, B4GALT4, TPRG1, RAB25, TIMP1, YOD1, C1QA, CYP26B1, PCOLCE, GSTA1, OVOL1, COX6A2, CSTB, TGM5, TMEM154, SPTLC3, CYSRT1, RDH12, SPOCK1, SOX2, TGM1, FLRT3, RAET1E, CLDN4, ARHGEF26, MUC15, AKR1B1, PTGR1, COA6, SPRR2G, HOPX, EPPK1, NDRG4, GRHL3, EPHX1, DSC3, SULT2B1, HLA-DPB1, ALDH3A1, NTRK2, ARTN, ABCA13, GCNT2, MALL, CD9, ABCC5, OLFML3, ABCA12, PKP1, RPTN, C1orf116, LYPD3, KLK10, TALDO1, KRT1, POU3F1, PLA2G4F, SCN9A, EHF, SPINK5, ASPRV1, PIR, GSTM1, ADH7, TMPRSS11D, TKT, ENDOU, PLA2G3, ANXA10, CYP4F11, TTC9, IL36A, DSG1, TPM2, APCDD1, KLK8, B4GALNT3, SDR9C7, DUOXA1, GSTM4, RIT1, CABYR, WFDC12, ZBTB7C
Column: ijbsv17p3476s2.xls-S6-Table_S6_Ferroptosis_gene_signature
Caption: Supplementary tables  Click here for additional data file

Genes (14): HSPA5, AKR1C3, HMGCR, SLC7A11, CISD1, AKR1C1, MT1G, CHAC1, AKR1C2, GPX4, GCLC, SLC3A2, CBS, FANCD2
Column: ijbsv17p3476s2.xls-S9-Table_S9_Correlation_analyses_of_FP_score_and_canonical_ferroptosis_related_genes
Caption: Supplementary tables  Click here for additional data file

Genes (20): HUWE1, DNAH5, CASP8, PCLO, FAT1, MUC16, SYNE1, TP53, NOTCH1, HRAS, CDKN2A, FLG, KMT2D, USH2A, PLEC, LRP1B, PIK3CA, CSMD3, TTN, AHNAK
Column: ijbsv17p3476s2.xls-S11-Table_S11_Association_of_FP_score_with_somatic_mutation
Caption: Supplementary tables  Click here for additional data file

Paper: PMC8416738
